Source: Rummagene, which extracts columns of genes from supplementary tables. Genes are given as human symbols even where the study used another organism, and not in the table's order.

Genes (4): EXOSC10 EXOSC2 EXOSC8 EXOSC9
Column: ppj-ft-01-2024-0007-Supplementary-Table-2.pdf-1-No

Paper: PMC10850530
